Paper: PMC9251099
Source: Rummagene, which extracts columns of genes from supplementary tables. Genes are given as human symbols even where the study used another organism, and not in the table's order.

Column: 9043822.f1.docx-0-Gene
Caption: Table S1. The primer sequences for qRT-PCR  Click here for additional data file
Genes (10): AKT1, EGFR, EP300, GAPDH, HSP90AA1, HSPA8, MYC, RPS27, TP53, UBC

Column: ECAM2022-9043822.nxml--Name
Caption: in this study. A total of 50 docking pairs were obtained, as shown in **Table 7**  The result of molecular dockingEGFREP300TP53GAPDHHSPA8HSP90AA1UBCRPS27AMYCAKT1
Genes (76): ACAD9, ACHE, ADRB2, AGL, AGRN, AIRE, AKAP12, ALS2, AMPD1, CACNA1A, CAMKMT, CD28, CD40LG, CD55, CD80, CD86, CHRNA1, CHRNE, CHRNG, CLCN1, COL6A2, CR1, CSF2, CSF3, CTLA4, DAG1, DES, DMD, DMPK, DOK7, ETFDH, FBN1, FGF23, FKTN, FLNC, GYG1, HLA-B, HLA-DPB1, HLA-DQB1, HLA-DRB1, IFIH1, IFNG, IL10, IL2, IL4, KCNJ11, LMNA, LRP4, LTA, MBP, MPZ, MSTO1, MUSK, MYH3, MYOT, PLP1, PMM2, PMP22, PTPN22, RAPSN, RYR1, SMN1, SOD1, SYNE1, TBCD, TMEM126B, TMPO, TNF, TNFRSF11B, TNFRSF4, TNFSF13B, TOR1AIP1, TP53, TTN, TTR, VCP

Column: ECAM2022-9043822.nxml--Genes
Caption: in this study. A total of 50 docking pairs were obtained, as shown in **Table 7**  The result of molecular dockingEGFREP300TP53GAPDHHSPA8HSP90AA1UBCRPS27AMYCAKT1
Genes (9): AKT1, EGFR, EP300, GAPDH, HSP90AA1, HSPA8, MYC, TP53, UBC

Column: ECAM2022-9043822.nxml--Gene
Caption: in this study. A total of 50 docking pairs were obtained, as shown in **Table 7**  The result of molecular dockingEGFREP300TP53GAPDHHSPA8HSP90AA1UBCRPS27AMYCAKT1
Genes (10): AKT1, EGFR, EP300, GAPDH, HSP90AA1, HSPA8, MYC, RPS27A, TP53, UBC
